Gene lists read by software from the paper's tables and supplementary files (Rummagene). Names were converted to human gene symbols, whatever the organism studied; row order is not kept.

Genes (6): ACR, CYP4V2, ITPR1, KRIT1, LTF, PNMA3
Column: zbc29834.nxml--Model
Caption: and the relationship between protomers does not change significantly between the various AtDPE1 structures (**Table 4**)  Comparison of AtDPE1 structuresDimeraMA3LFACRACVBCDCAM

Paper: PMC4705983
